Paper: PMC8261538
Source: Rummagene, which extracts columns of genes from supplementary tables. Genes are given as human symbols even where the study used another organism, and not in the table's order.

Column: mmc1.xlsx-Table_S4-Unnamed_11
Caption: Supplementary data 1
Genes (116): AIMP1, TGFBI, ATXN10, PARK7, DGAT1, ZDHHC15, SNX10, DHDDS, ALG1, FTSJ1, SBDS, SLC20A2, VAPB, GALT, EEF1A2, PPOX, ACO2, NEB, MTHFR, WAS, MLLT10, WDR45, PABPN1, FXN, ATP5F1A, AHI1, COX20, RPS29, FIG4, TSPYL1, XPNPEP2, ARHGDIA, MAP3K8, VPS33B, TTPA, PIKFYVE, ADAR, RAB7A, PIP5K1C, RPSA, IBA57, GFPT1, SDHA, PPM1D, HLCS, SLC25A4, CTH, RAB27A, KDM6A, SLC25A38, LEMD3, ENO3, SYT2, PI4KA, RPS6KA3, BCAP31, HMX1, RAD21, ATXN7, SNX14, FA2H, IQSEC2, AASS, EIF4E, CHN1, HIP1, RANBP2, RPS24, NUP62, PRPF6, RPS19, SIK1, PCYT1A, ERCC8, STK11, CRYM, SEC63, FKBP5, RRM2B, MASTL, MCM9, PUS1, ABCG8, TSG101, FBP1, ASS1, LYRM4, MTHFD1, DBT, CTPS1, GDAP1, BOLA3, CERKL, POLH, CHMP2B, AP2S1, NEK2, SLC3A1, SMARCB1, PICALM, PNPLA6, OSBPL2, PTRH2, RNF135, KATNB1, BCKDK, MSRB3, GYG1, DUOX2, CPA6, STK4, MYL3, PAM16, GFER, COG5, PKLR
